Paper: PMC3164356
Gene lists read by software from the paper's tables and supplementary files (Rummagene). Names were converted to human gene symbols, whatever the organism studied; row order is not kept.

Column: 41587_2011_BFnbt1932_MOESM28_ESM.xls-Table_S13_CHO_glycosylation-Unnamed_4
Caption: reads of varying insert sizes were used for the de novo assembly of CHO-K1 (**Supplementary Table 1**)  Supplementary TableSupplementary Tables 1–20 (XLS 770 kb)
Genes (297): A4GALT, A4GNT, AGA, ALG1, ALG10, ALG10B, ALG12, ALG13, ALG14, ALG2, ALG3, ALG5, ALG6, ALG8, ALG9, ARSA, ARSB, ARSD, ARSF, ARSL, B3GALNT1, B3GALNT2, B3GALT1, B3GALT2, B3GALT4, B3GALT5, B3GALT6, B3GAT1, B3GAT2, B3GAT3, B3GNT2, B3GNT3, B3GNT4, B3GNT5, B3GNT7, B3GNT8, B3GNT9, B4GALNT1, B4GALNT2, B4GALNT3, B4GALNT4, B4GALT1, B4GALT2, B4GALT3, B4GALT4, B4GALT5, B4GALT6, B4GALT7, B4GAT1, C1GALT1, C1GALT1C1, CHPF, CHPF2, CHST1, CHST10, CHST11, CHST12, CHST13, CHST14, CHST15, CHST2, CHST3, CHST4, CHST5, CHST6, CHST7, CHST8, CHST9, CHSY1, CHSY3, CMAS, CSGALNACT1, CSGALNACT2, CTBS, CTSA, DAD1, DPAGT1, DPM1, DPM3, DSEL, EXT1, EXT2, EXTL1, EXTL2, EXTL3, FUCA1, FUT1, FUT2, FUT3, FUT4, FUT5, FUT6, FUT7, FUT8, FUT9, GAA, GAL3ST1, GAL3ST2, GAL3ST3, GAL3ST4, GALC, GALE, GALK1, GALK2, GALNS, GALNT1, GALNT11, GALNT12, GALNT13, GALNT14, GALNT15, GALNT16, GALNT17, GALNT18, GALNT2, GALNT3, GALNT5, GALNT6, GALNT7, GALNT8, GALNT9, GALNTL5, GALT, GBA1, GBGT1, GCNT1, GCNT2, GCNT3, GCNT4, GFPT1, GFPT2, GFUS, GLA, GLB1, GLCE, GM2A, GMDS, GMPPA, GMPPB, GNB1, GNE, GNPDA1, GNPNAT1, GNS, GPI, GUSB, HAS1, HAS2, HAS3, HEXA, HEXB, HK1, HK3, HPSE, HPSE2, HS2ST1, HS3ST1, HS3ST2, HS3ST3A1, HS3ST3B1, HS3ST4, HS3ST5, HS3ST6, HS6ST1, HS6ST2, HS6ST3, HYAL1, HYAL2, HYAL3, HYAL4, IDS, IDUA, KHK, LARGE1, LARGE2, LCT, LFNG, LIPA, MAN1A1, MAN1A2, MAN1B1, MAN1C1, MAN2A1, MAN2A2, MAN2B1, MANBA, MFNG, MGAT1, MGAT2, MGAT3, MGAT4A, MGAT4B, MGAT5, MGAT5B, MPI, NAGA, NAGK, NAGLU, NANS, NDST1, NDST2, NDST3, NDST4, NEU1, NEU2, NEU3, NEU4, NPL, OGA, OGT, PAPSS1, PAPSS2, PGM1, PIGA, PIGB, PIGC, PIGH, PIGM, PIGP, PIGQ, PMM1, PMM2, POFUT1, POFUT2, POFUT3, POFUT4, POMGNT1, POMT1, POMT2, RACK1, RENBP, RFNG, RPN1, RPN2, SGSH, SLC35A1, SLC35A2, SLC35A3, SLC35A4, SLC35A5, SLC35B1, SLC35B2, SLC35B3, SLC35B4, SLC35C1, SLC35D1, SLC35D2, SLC35D3, SLC35E1, SLC35E3, SLC35E4, SLC35F1, SLC35F2, SLC35F3, SLC35F4, SLC35F5, SLC35H1, ST3GAL1, ST3GAL2, ST3GAL3, ST3GAL4, ST3GAL5, ST3GAL6, ST6GAL1, ST6GAL2, ST6GALNAC1, ST6GALNAC2, ST6GALNAC3, ST6GALNAC4, ST6GALNAC5, ST6GALNAC6, ST8SIA1, ST8SIA2, ST8SIA3, ST8SIA4, ST8SIA5, ST8SIA6, STS, SULF1, SULF2, TNNI3K, UAP1, UGCG, UGDH, UGGT2, UGP2, UGT1A6, UGT2A1, UGT2B10, UGT2B17, UGT2B28, UGT2B4, UGT8, UST, UXS1, XYLT1, XYLT2

Column: 41587_2011_BFnbt1932_MOESM28_ESM.xls-Table_S14_Fucosyltransferases-Fucosyltransferases
Caption: reads of varying insert sizes were used for the de novo assembly of CHO-K1 (**Supplementary Table 1**)  Supplementary TableSupplementary Tables 1–20 (XLS 770 kb)
Genes (11): FUT1, FUT2, FUT3, FUT4, FUT5, FUT6, FUT7, FUT8, FUT9, POFUT3, POFUT4

Column: 41587_2011_BFnbt1932_MOESM28_ESM.xls-Table_S15_Viral_Susceptibility-Unnamed_1
Caption: reads of varying insert sizes were used for the de novo assembly of CHO-K1 (**Supplementary Table 1**)  Supplementary TableSupplementary Tables 1–20 (XLS 770 kb)
Genes (372): ABCE1, ACTA2, ACTB, ACTN4, AGFG2, AIFM1, AKT1, ALB, ALPP, ALYREF, ANAPC2, ANKRD30A, ANP32B, ANXA1, ANXA2, ANXA6, AP1G2, AP1M1, AP2M1, APOE, AQR, ARF1, ATP1A1, ATP5F1B, ATP6V0A1, ATP6V0C, ATP6V0D1, ATP6V1B2, B2M, B4GALT1, BAZ2B, BCAP31, BMP1, BRCA1, BSG, C3, CAMK2A, CAMK2B, CAT, CAV2, CCNT1, CCT2, CCT4, CD14, CD2, CD4, CD44, CD58, CD81, CD82, CD86, CD9, CDC42, CDK1, CDK9, CFHR5, CFL1, CHMP4C, CHST1, CLEC7A, CLNS1A, CLTA, CLTC, CMKLR1, CNP, CPT1A, CRTC3, CSNK2A1, CTDP1, CTSE, CXCR4, CYBB, CYCS, DCAF1, DCP2, DDX3X, DDX5, DEFA3, DHX15, DHX9, DICER1, DMXL1, DNAJB1, DPP4, EEF1A2, EEF1D, EEF2, EGF, EGFR, EIF3H, ELOA, ELOC, ENO1, EP300, ERCC3, F2, FBP1, FBXW11, FEN1, FLNA, FN1, GANAB, GEMIN2, GRINA, GRK2, GSN, GTF2A1, GTF2E2, GTF2H1, GTF2H2, GTF3C3, H2AC20, H2AC25, H2AC6, H2AX, H2AZ2, H3-3A, H3-4, H4C16, HDAC1, HGS, HLA-A, HLA-C, HLA-DOA, HLA-DRA, HMCN2, HMGCR, HNRNPA1, HNRNPF, HNRNPK, HSP90AA1, HSPA1B, HSPA2, HSPA5, HSPA8, HSPA9, HSPD1, HTATSF1, HUWE1, ICAM1, IDH1, IL1A, ILF3, IPO5, IPO7, IRF3, ITGA3, ITGA5, ITGAM, ITGAV, ITGAX, ITGB1, ITGB2, ITPR3, JAK1, KARS1, KAT2A, KAT6A, KHDRBS1, KIF17, KIF3A, KLHL1, KPNA1, KPNA2, KPNA6, KPNB1, LAMP1, LAS1L, LCP1, LGALS1, LGALS2, MAN1A1, MANBA, MAP2K7, MAP3K14, MAP4, MAT2A, MBL2, MED14, MED19, MED28, MED4, MED6, MED7, MGAT1, MICB, MID1IP1, MKI67, MMP9, MRE11, MSN, MT1X, MT2A, MYOF, NCKAP1, NDFIP1, NEDD4, NF2, NFKB1, NMT1, NUCLEOLIN, NUMBL, NUP153, NUP214, NUP62, NUP85, NUP98, NXF1, PABPC1, PAK1, PCK1, PCSK6, PDCD6IP, PDE3B, PDE8A, PDIA3, PDIA6, PFN1, PGD, PHKA1, PKM, PLA2G2F, PLA2G4D, PLCH2, PLEC, POLR1H, POLR2A, POLR2C, POLR2H, POLR2I, POLR2J, POLR2K, POLR2L, POLR3A, POLR3F, PPIA, PPIB, PPP2R2A, PPP2R5E, PRDX1, PRKCH, PRKDC, PSMA1, PSMA2, PSMA3, PSMA5, PSMA7, PSMB1, PSMB4, PSMB6, PSMC1, PSMC3, PSMC4, PSMC5, PSMD11, PSMD12, PSMD2, PSMD4, PSMD6, PSME1, PSME2, PSME3, PSMF1, PTBP1, PTGES3, PTK2B, PTMA, PTPRC, PTPRJ, PURA, PXN, RAB10, RAB11A, RAB1B, RAB28, RAB5A, RAB8A, RAC1, RAC2, RACK1, RAD23A, RAD51, RALB, RAN, RANBP1, RANBP2, RAP1B, RBM5, RDX, RELA, RGPD8, RHOA, RHOG, RIMS4, RNF216, RNF26, RNPS1, RPL5, RPS16, RUSC2, S100A10, SCFD1, SCGB2A1, SDC1, SDC2, SDCBP, SEC61G, SEPTIN5, SF3B2, SHC1, SLC39A11, SLC3A2, SLU7, SNRPA, SNRPA1, SNRPC, SNRPD1, SNRPD3, SNW1, SP110, SPN, SPTAN1, SPTBN1, SPTBN4, SRSF2, SSB, SSBP1, ST3GAL3, STAT1, STAT3, STIP1, SUB1, TAF12, TAGLN2, TFAP4, THBS1, TIMP2, TLN1, TNFSF11, TNFSF13B, TNFSF14, TNPO3, TPM2, TRAPPC1, TRIM21, TRIM55, TSG101, TUBA1A, TUBA4A, TUBA8, TWF1, UBB, UBE2I, UBE2L3, UBR5, USP11, USP6, VCL, VCP, VDR, VIM, VPS28, WNK1, XAB2, XPO1, XRCC6, YBX1, YWHAB, YWHAE, YWHAQ, YWHAZ, ZAP70
